Source: Rummagene, which extracts columns of genes from supplementary tables. Genes are given as human symbols even where the study used another organism, and not in the table's order.

Genes (31): ASF1B, ASPM, BIRC5, BUB1B, CDC20, CDCA3, CDCA8, CDK1, CDKN3, CENPF, CENPM, CEP55, DLGAP5, DTL, FOXM1, KIF11, KIF20A, MCM10, NUSAP1, ORC6, PBK, PCLAF, PLK1, PRC1, PTTG1, RAD51, RAD54L, RRM2, SKA1, TK1, TOP2A
Column: fonc-11-613198.nxml--Official_symbol
Caption: The gene panel used for the analysis contained 31 target genes (36) ( **Table 1**)  List of target genes and associated biological processesASF1BASPMBIRC5BUB1BC18orf24CDC20CDCA3CDCA8CDK1CDKN3CENPFCENPMCEP55DLGAP5DTLFOXM1KIAA0101KIF11KIF20AMCM10NUSAP1ORC6LPBKPLK1PRC1PTTG1RAD51RAD54LRRM2TK1TOP2A

Paper: PMC8047623
